Paper: PMC11064188
Gene lists read by software from the paper's tables and supplementary files (Rummagene). Names were converted to human gene symbols, whatever the organism studied; row order is not kept.

Column: ao3c10105.nxml-Table_3-target_genes
Genes (5): RELA, TP53, IL6, JUN, MAPK1
